Source: Rummagene, which extracts columns of genes from supplementary tables. Genes are given as human symbols even where the study used another organism, and not in the table's order.

Genes (6): TRIP12, FOXA1, CUL4B, HBEGF, GAPDH, BTBD7
Column: 12943_2019_Article_957.nxml--Gene_name
Caption: system (Applied Biosystems, Foster City, CA, USA) in accordance with the manufacturers’ instructions. The **2**  Primers for qRT-PCRMCM3AP-AS1ReversemiR-194-5pmiR-23cTRIP12CUL4BFOXA1BTBD7HBEGFU6GAPDH

Paper: PMC6381672
